Paper: PMC13713593
Gene lists read by software from the paper's tables and supplementary files (Rummagene). Names were converted to human gene symbols, whatever the organism studied; row order is not kept.

Column: 41375_2026_3106_MOESM1_ESM.pdf-2-Gene_symbol
Genes (51): CHI3L2, CD274, PLPP3, GRIN2C, C3, NAP1L2, ATP2C1, SH2D1A, CA12, CR1, CCL18, SLIT3, AKR1C3, NDUFB1, LAMTOR2, ANOS1, DCSTAMP, FGFR2, WNK4, CCDC9B, NPL, MAPRE3, OSM, CXCL8, AGRP, ORM2, CDR2L, FGFBP3, CDC14B, RAB11FIP4, IFI30, SIAE, JAG2, SDC4, CD69, CXCR4, ELFN1, TRIM7, HTR1B, GAMT, JAKMIP2, RDH10, PPBP, MRC1, PET100, CYP27A1, RASD2, TMEM236, CD300LF, FXYD6, RPS27L

Column: 41375_2026_3106_MOESM1_ESM.pdf-3-Gene_symbol
Genes (24): MAGEH1, VENTX, PATJ, CTXND1, CCDC122, PRSS3, ZNF284, GAL3ST4, GSTT1, SESN1, IL1RAPL1, ATP10D, AR, TEC, KCNJ12, TBX1, PRSS33, VGLL3, HOXA10, PROX2, NAALADL1, IGSF9B, COL9A2, CDK15
